Paper: PMC5214756
Source: Rummagene, which extracts columns of genes from supplementary tables. Genes are given as human symbols even where the study used another organism, and not in the table's order.

Column: srep39596-s1.xls-Overall_info-Bird_number
Caption: Supplementary Information
Genes (6): KRT19, KRT23, KRT3, KRT4, KRT5, KRT7
